Paper: PMC4329558
Source: Rummagene, which extracts columns of genes from supplementary tables. Genes are given as human symbols even where the study used another organism, and not in the table's order.

Column: srep08473-s1.pdf-2-Unnamed_0
Caption: Supplementary InformationSupplementary Table SI, SII, SIII
Genes (42): SYNJ2, PIP5K1C, PPIP5K1, PIK3C3, CALM2, PIK3CA, PLCB1, PIP5K1A, INPP1, PLCH2, PIP5KL1, PIK3CG, IMPA1, PLCG2, PIP4K2A, PLCD4, TPI1, BPNT2, PIP4K2B, CALM3, PLCG1, IMPA2, PIP4K2C, PTEN, PLCZ1, PPIP5K2, PLCD3, PLCH1, PIK3CD, CDIPT, CALM1, PLCB3, PLCB4, PIP5K1B, SYNJ1, PIKFYVE, PLCE1, PLCB2, PLD4, PIK3CB, ALDH6A1, PLCD1

Column: srep08473-s1.pdf-3-Unnamed_0
Caption: Supplementary InformationSupplementary Table SI, SII, SIII
Genes (44): PIK3CG, PLCB1, PIK3CB, IPPK, NUDT4, PIK3CD, PIP4K2A, IP6K3, PI4KB, INPP4B, PIP5K1A, INPPL1, PIP4K2B, INPP5B, INPP5D, ISYNA1, ITPK1, INPP5K, NUDT3, PIK3C2B, ITPKB, PI4K2A, PI4K2B, INPP5A, INPP5J, PIP4K2C, PIK3C2A, INPP5E, PIK3CA, PIK3C3, PIKFYVE, PIK3C2G, PIP5K1C, INPP4A, IP6K1, MIOX, ITPKA, PI4KA, PIP5K1B, IPMK, MINPP1, IP6K2, PIP5KL1, ITPKC

Column: srep08473-s1.pdf-4-Unnamed_0
Caption: Supplementary InformationSupplementary Table SI, SII, SIII
Genes (19): PLCG1, PTEN, TPI1, PPIP5K1, PLCZ1, SYNJ1, PLCH2, PLCD1, PLCD4, PLCB2, PLCD3, SYNJ2, PLCH1, PLD4, PPIP5K2, PLCG2, PLCB4, PLCB3, PLCE1

Column: srep08473-s1.pdf-6-Unnamed_1; srep08473-s1.pdf-6-Unnamed_6
Caption: Supplementary InformationSupplementary Table SI, SII, SIII
Genes (6): IMPA2, CALM3, IMPA1, CALM2, CDIPT, CALM1

Column: srep08473-s1.pdf-6-information; srep08473-s1.pdf-6-Unnamed_4
Caption: Supplementary InformationSupplementary Table SI, SII, SIII
Genes (6): CALM2, CALM3, CALM1, CDIPT, IMPA1, ALDH6A1

Column: srep08473-s1.pdf-7-Unnamed_6
Caption: Supplementary InformationSupplementary Table SI, SII, SIII
Genes (5): INPP4A, IMPA2, BPNT2, INPP4B, INPP1

Column: srep08473-s1.pdf-12-Unnamed_1
Caption: Supplementary InformationSupplementary Table SI, SII, SIII
Genes (7): INPP5J, IP6K2, INPP5E, INPP5D, INPP5K, INPPL1, IP6K1

Column: srep08473-s1.pdf-12-information
Caption: Supplementary InformationSupplementary Table SI, SII, SIII
Genes (5): INPP5J, INPP5E, INPP5K, INPP5D, INPPL1

Column: srep08473-s1.pdf-12-Unnamed_4
Caption: Supplementary InformationSupplementary Table SI, SII, SIII
Genes (6): INPP5K, INPP5J, INPP5E, IP6K1, INPPL1, INPP5D

Column: srep08473-s1.pdf-13-Unnamed_1
Caption: Supplementary InformationSupplementary Table SI, SII, SIII
Genes (6): IPMK, IP6K2, ISYNA1, IP6K3, IPPK, ITPK1

Column: srep08473-s1.pdf-13-information; srep08473-s1.pdf-13-Unnamed_4
Caption: Supplementary InformationSupplementary Table SI, SII, SIII
Genes (7): IP6K3, IPMK, IP6K1, IPPK, IP6K2, ISYNA1, ITPK1

Column: srep08473-s1.pdf-13-Unnamed_6; srep08473-s1.pdf-49-Unnamed_4
Caption: Supplementary InformationSupplementary Table SI, SII, SIII
Genes (6): INPP5K, INPPL1, INPP5J, IP6K3, IP6K1, IP6K2

Column: srep08473-s1.pdf-14-Unnamed_6; srep08473-s1.pdf-50-Unnamed_4
Caption: Supplementary InformationSupplementary Table SI, SII, SIII
Genes (5): ITPK1, IPMK, ISYNA1, IP6K3, IPPK

Column: srep08473-s1.pdf-15-Unnamed_1; srep08473-s1.pdf-15-information
Caption: Supplementary InformationSupplementary Table SI, SII, SIII
Genes (6): NUDT3, ITPKB, NUDT4, MINPP1, ITPKC, MIOX

Column: srep08473-s1.pdf-16-Unnamed_1
Caption: Supplementary InformationSupplementary Table SI, SII, SIII
Genes (7): PI4KB, PI4KA, PIK3C2A, PIK3C2B, NUDT4, PI4K2B, PI4K2A

Column: srep08473-s1.pdf-16-information; srep08473-s1.pdf-16-Unnamed_4
Caption: Supplementary InformationSupplementary Table SI, SII, SIII
Genes (6): PI4KB, PI4KA, PI4K2B, NUDT4, PIK3C2A, PI4K2A

Column: srep08473-s1.pdf-19-Unnamed_1; srep08473-s1.pdf-19-information; srep08473-s1.pdf-19-Unnamed_4
Caption: Supplementary InformationSupplementary Table SI, SII, SIII
Genes (6): PIK3C3, PIK3CG, PIK3CA, PIK3CB, PIK3C2G, PIK3CD

Column: srep08473-s1.pdf-21-Unnamed_1; srep08473-s1.pdf-21-information; srep08473-s1.pdf-21-Unnamed_4; srep08473-s1.pdf-24-Unnamed_6; srep08473-s1.pdf-60-Unnamed_1
Caption: Supplementary InformationSupplementary Table SI, SII, SIII
Genes (5): PIP5K1A, PIP4K2B, PIP5K1B, PIP4K2A, PIP4K2C

Column: srep08473-s1.pdf-22-Unnamed_6
Caption: Supplementary InformationSupplementary Table SI, SII, SIII
Genes (5): PIP4K2A, PIK3CG, PIK3CD, PIKFYVE, PIK3CB

Column: srep08473-s1.pdf-31-Unnamed_1; srep08473-s1.pdf-34-Unnamed_6; srep08473-s1.pdf-52-Unnamed_6; srep08473-s1.pdf-70-Unnamed_1
Caption: Supplementary InformationSupplementary Table SI, SII, SIII
Genes (5): PLCD4, PLCE1, PLCD1, PLCD3, PLCB4

Column: srep08473-s1.pdf-35-information
Caption: Supplementary InformationSupplementary Table SI, SII, SIII
Genes (7): PPIP5K1, SYNJ2, PTEN, SYNJ1, PPIP5K2, PLCZ1, PLD4

Column: srep08473-s1.pdf-35-Unnamed_4
Caption: Supplementary InformationSupplementary Table SI, SII, SIII
Genes (6): PPIP5K2, PPIP5K1, PLD4, SYNJ1, SYNJ2, PTEN

Column: srep08473-s1.pdf-36-Unnamed_1
Caption: Supplementary InformationSupplementary Table SI, SII, SIII
Genes (6): PLCZ1, PTEN, PPIP5K2, PLD4, SYNJ1, PPIP5K1

Column: srep08473-s1.pdf-38-Unnamed_1
Caption: Supplementary InformationSupplementary Table SI, SII, SIII
Genes (5): TPI1, MTM1, SYNJ2, IP6K3, PI4K2A

Column: srep08473-s1.pdf-39-Unnamed_1
Caption: Supplementary InformationSupplementary Table SI, SII, SIII
Genes (5): PIP5KL1, PPIP5K1, PI4K2A, PI4K2B, PIKFYVE

Column: srep08473-s1.pdf-42-information
Caption: Supplementary InformationSupplementary Table SI, SII, SIII
Genes (7): CDIPT, CALM3, CALM1, ALDH6A1, IMPA1, IMPA2, CALM2

Column: srep08473-s1.pdf-44-Unnamed_6
Caption: Supplementary InformationSupplementary Table SI, SII, SIII
Genes (8): INPP5J, INPP5E, INPP5K, IP6K1, INPP5B, INPPL1, INPP5A, INPP5D

Column: srep08473-s1.pdf-45-Unnamed_6
Caption: Supplementary InformationSupplementary Table SI, SII, SIII
Genes (9): IPMK, ITPKA, IP6K1, IP6K2, ITPK1, ITPKB, ISYNA1, IP6K3, IPPK

Column: srep08473-s1.pdf-46-Unnamed_6
Caption: Supplementary InformationSupplementary Table SI, SII, SIII
Genes (11): NUDT4, MIOX, PIK3C2G, PI4K2B, NUDT3, PI4K2A, PI4KB, PI4KA, PIK3C2B, ITPKC, PIK3C2A

Column: srep08473-s1.pdf-47-Unnamed_6
Caption: Supplementary InformationSupplementary Table SI, SII, SIII
Genes (7): PIK3CA, PIKFYVE, PIK3CG, PIK3C2G, PIK3C3, PIK3CB, PIK3CD

Column: srep08473-s1.pdf-48-Unnamed_6
Caption: Supplementary InformationSupplementary Table SI, SII, SIII
Genes (5): PIKFYVE, PIP5K1A, PIP4K2C, PIP5K1B, PIP4K2A

Column: srep08473-s1.pdf-49-Unnamed_1; srep08473-s1.pdf-49-information
Caption: Supplementary InformationSupplementary Table SI, SII, SIII
Genes (5): IP6K1, INPP5J, INPP5K, INPPL1, INPP5E

Column: srep08473-s1.pdf-50-Unnamed_1; srep08473-s1.pdf-50-information
Caption: Supplementary InformationSupplementary Table SI, SII, SIII
Genes (5): IP6K3, IP6K2, IPPK, IP6K1, IPMK

Column: srep08473-s1.pdf-53-Unnamed_1
Caption: Supplementary InformationSupplementary Table SI, SII, SIII
Genes (6): NUDT3, NUDT4, ITPKC, MIOX, PI4K2A, MINPP1

Column: srep08473-s1.pdf-53-Unnamed_3
Caption: Supplementary InformationSupplementary Table SI, SII, SIII
Genes (6): PI4K2B, PI4KA, MIOX, NUDT4, PI4K2A, NUDT3

Column: srep08473-s1.pdf-54-Unnamed_1
Caption: Supplementary InformationSupplementary Table SI, SII, SIII
Genes (6): PIK3C2A, PI4KB, PI4K2A, PIK3C2B, PI4KA, PI4K2B

Column: srep08473-s1.pdf-54-Unnamed_4; srep08473-s1.pdf-60-information
Caption: Supplementary InformationSupplementary Table SI, SII, SIII
Genes (5): PIK3C2A, PIK3C2B, PIK3C2G, PI4KB, PI4KA

Column: srep08473-s1.pdf-55-Unnamed_6
Caption: Supplementary InformationSupplementary Table SI, SII, SIII
Genes (8): PPIP5K1, SYNJ1, SYNJ2, PPIP5K2, PLCZ1, TPI1, PLD4, PTEN

Column: srep08473-s1.pdf-57-Unnamed_1
Caption: Supplementary InformationSupplementary Table SI, SII, SIII
Genes (5): PIK3CB, PIK3CD, PIK3CA, PIK3C2G, PIK3C3

Column: srep08473-s1.pdf-57-Unnamed_4; srep08473-s1.pdf-63-information
Caption: Supplementary InformationSupplementary Table SI, SII, SIII
Genes (5): PIK3CB, PIK3CG, PIK3C3, PIK3CA, PIK3CD

Column: srep08473-s1.pdf-59-information
Caption: Supplementary InformationSupplementary Table SI, SII, SIII
Genes (5): PI4KA, NUDT4, NUDT3, PI4K2A, PI4K2B

Column: srep08473-s1.pdf-75-Unnamed_4
Caption: Supplementary InformationSupplementary Table SI, SII, SIII
Genes (5): PPIP5K1, PLD4, PPIP5K2, PTEN, PLCZ1

Column: srep08473-s1.pdf-76-Unnamed_1
Caption: Supplementary InformationSupplementary Table SI, SII, SIII
Genes (5): PTEN, PPIP5K2, PPIP5K1, SYNJ1, PLD4
